Source: Rummagene, which extracts columns of genes from supplementary tables. Genes are given as human symbols even where the study used another organism, and not in the table's order.

Genes (5): RPS24, RPS25, RPS26, RPS27, RPS28
Column: 43247_2025_2611_MOESM2_ESM.pdf-3-Figure

Paper: PMC12404989
